Paper: PMC10940350
Gene lists read by software from the paper's tables and supplementary files (Rummagene). Names were converted to human gene symbols, whatever the organism studied; row order is not kept.

Column: DataSheet1.PDF-150-Gene
Genes (11): ADGRE5, DCN, DDX60, ENO1, FYN, IFI16, LDHA, MSN, PARK7, PKM, S100A9
